Paper: PMC10323902 (part 2 of 2)
Gene lists read by software from the paper's tables and supplementary files (Rummagene). Names were converted to human gene symbols, whatever the organism studied; row order is not kept.

Column: MOL2-17-1419-s002.xlsx-Supplementary_Table_7-Unnamed_30
Genes (2364): AAAS, AAMP, AARS1, AARS2, AASDHPPT, AASS, AATF, ABCB10, ABCB7, ABCD3, ABCE1, ABCF1, ABCF2, ABHD10, ABHD12, ABT1, ACAA2, ACAD10, ACAD11, ACAD8, ACAD9, ACADM, ACADSB, ACADVL, ACAT1, ACD, ACIN1, ACLY, ACO2, ACOT1, ACOT13, ACOT7, ACOT8, ACOT9, ACOX1, ACP1, ACSL1, ACSL3, ACSL4, ACTB, ACTBL2, ACTG2, ACTL6A, ACTR1A, ACTR1B, ACTR6, ADAR, ADD1, ADD3, ADNP, ADRM1, ADSL, AFF4, AFG2A, AFG3L2, AGK, AGPAT5, AGPS, AHCTF1, AHCY, AHCYL1, AHSA1, AIFM1, AIMP1, AK1, AK2, AK4, AKAP12, AKAP17A, AKAP8, AKAP8L, AKR1A1, AKR1B1, AKR1E2, AKR7A2, ALB, ALDH18A1, ALDH1B1, ALDH1L1, ALDH2, ALDH3A2, ALDH4A1, ALDH5A1, ALDH6A1, ALDH7A1, ALDH9A1, ALDOA, ALDOC, ALG5, ALKBH5, ALYREF, AMOT, ANAPC1, ANAPC10, ANAPC5, ANAPC7, ANKZF1, ANLN, ANO10, ANP32B, ANP32E, ANXA2, ANXA5, ANXA7, AP2A1, AP2A2, AP2B1, AP2M1, AP3B1, AP3D1, AP3M1, AP3M2, AP3S1, APEX1, API5, APMAP, APOL2, APOOL, APP, APRT, APTX, AQR, ARCN1, ARF3, ARF4, ARF6, ARHGDIA, ARHGEF2, ARID1A, ARID2, ARL1, ARL2, ARL6IP4, ARL8B, ARMCX3, ARPC2, ARPC4, ASNS, ASPH, ATAD1, ATAD2, ATAD2B, ATAD3A, ATAD3B, ATAD5, ATG3, ATIC, ATP12A, ATP1A1, ATP1B1, ATP1B3, ATP2A2, ATP2B1, ATP2B4, ATP5F1A, ATP5F1B, ATP5F1C, ATP5F1D, ATP5IF1, ATP5ME, ATP5MG, ATP5PB, ATP5PD, ATP5PO, ATP6V0A1, ATP6V1A, ATRX, ATXN2, ATXN2L, AUP1, AURKA, AURKAIP1, AURKB, AZIN2, B3GALT6, B3GAT3, BAG2, BAG6, BANF1, BARD1, BAZ1A, BAZ1B, BAZ2A, BBX, BCAP31, BCKDHA, BCKDK, BCL11A, BCLAF1, BCOR, BLM, BLVRB, BMS1, BOP1, BPNT1, BPTF, BRD1, BRD2, BRD3, BRD4, BRI3BP, BRIX1, BRPF1, BSG, BUB3, BUD13, BYSL, BZW1, C11orf98, C18orf21, C19orf47, C1QBP, C1orf174, C1orf35, C5orf24, C6orf120, C8orf33, CA2, CAAP1, CACYBP, CAD, CALD1, CALM3, CALML5, CALR, CALU, CAMK2D, CAMK2G, CAND1, CANX, CAPRIN1, CAPZA1, CAPZB, CASK, CBR1, CBX1, CBX2, CBX3, CBX4, CBX5, CBX8, CC2D1A, CCAR2, CCDC12, CCDC124, CCDC137, CCDC47, CCDC51, CCDC59, CCDC71L, CCDC86, CCNB1, CCT2, CCT3, CCT4, CCT5, CCT6A, CCT7, CCT8, CDC23, CDC27, CDC37, CDC40, CDC5L, CDC73, CDCA2, CDCA5, CDCA8, CDIPT, CDK1, CDK11A, CDK2, CDK5, CDK5RAP1, CDK9, CDKN2A, CDKN2AIP, CDS2, CDYL, CEBPZ, CECR2, CELF1, CENPA, CENPB, CENPC, CENPF, CENPH, CENPI, CENPL, CENPN, CENPP, CENPT, CENPU, CENPV, CEP170, CEP250, CEP55, CERS2, CETN2, CETN3, CFAP20, CFL1, CGGBP1, CHAF1A, CHAF1B, CHAMP1, CHCHD1, CHCHD3, CHCHD6, CHD1, CHD1L, CHD2, CHD4, CHD7, CHD8, CHDH, CHERP, CHLSN, CHMP4B, CHTOP, CIRBP, CISD1, CISD2, CISD3, CIT, CIZ1, CKAP2, CKAP4, CKAP5, CKB, CLASP2, CLASRP, CLCN7, CLIC1, CLK4, CLN6, CLNS1A, CLPB, CLPP, CLPX, CLTA, CLTC, CLU, CMAS, CMSS1, CNIH4, CNP, CNPY2, COA7, COIL, COL14A1, COLGALT1, COMT, COPA, COPB2, COPG1, COQ5, COQ8A, CORO1C, COX15, COX4I1, COX5A, COXFA4, CPNE1, CPNE2, CPNE3, CPOX, CPS1, CPSF1, CPSF2, CPSF3, CPSF4, CPSF6, CPSF7, CPT1A, CPT2, CPVL, CRABP2, CREB1, CRNKL1, CRYZ, CS, CSDE1, CSE1L, CSK, CSNK1A1, CSNK1D, CSNK1E, CSNK1G3, CSNK2A1, CSNK2A2, CSNK2B, CSRP2, CSTF1, CSTF2, CSTF3, CT45A10, CTBP1, CTBP2, CTCF, CTDSPL2, CTNNA1, CTNND1, CTPS1, CTR9, CTSC, CTTN, CUL1, CUL4B, CUX1, CWC22, CWF19L1, CXCR4, CYB5R3, CYBC1, CYC1, CYCS, CYFIP2, CYP51A1, DAD1, DAP3, DARS1, DARS2, DAXX, DAZAP1, DBN1, DBR1, DBT, DCAF13, DCAF7, DCAKD, DCD, DCTN1, DCTN2, DCXR, DDB1, DDB2, DDOST, DDX1, DDX10, DDX17, DDX18, DDX19B, DDX20, DDX21, DDX23, DDX24, DDX27, DDX28, DDX31, DDX39A, DDX39B, DDX3X, DDX41, DDX42, DDX46, DDX47, DDX49, DDX5, DDX50, DDX51, DDX52, DDX54, DDX55, DDX56, DDX6, DECR1, DECR2, DEK, DENR, DHCR7, DHRS4, DHRS7B, DHTKD1, DHX15, DHX30, DHX33, DHX36, DHX37, DHX8, DHX9, DIAPH1, DIAPH2, DIDO1, DIMT1, DIS3, DKC1, DLAT, DLD, DLG3, DLST, DLX6, DMAC2, DMAP1, DNAH8, DNAJA1, DNAJA2, DNAJA3, DNAJB1, DNAJB11, DNAJB12, DNAJB6, DNAJC10, DNAJC11, DNAJC19, DNAJC3, DNAJC7, DNAJC8, DNAJC9, DNM2, DNMT1, DNMT3A, DNTTIP1, DNTTIP2, DOCK7, DPM1, DPYSL2, DRAP1, DRG1, DRG2, DSC1, DSC2, DSG1, DSP, DSTN, DTYMK, DVL2, DYNC1H1, DYNC1I2, DYNLL2, EAF1, EARS2, EBF3, EBNA1BP2, ECH1, ECHDC1, ECHS1, ECI1, ECI2, ECSIT, ECT2, EED, EEF1A1, EEF1A2, EEF1B2, EEF1D, EEF1G, EEF2, EFTUD2, EGLN1, EHD4, EHHADH, EHMT1, EHMT2, EIF1AX, EIF2AK2, EIF2B4, EIF2S1, EIF2S2, EIF2S3, EIF3A, EIF3B, EIF3C, EIF3D, EIF3E, EIF3F, EIF3G, EIF3H, EIF3I, EIF3K, EIF3L, EIF3M, EIF4A1, EIF4A2, EIF4A3, EIF4B, EIF4G1, EIF4G2, EIF4H, EIF5A, EIF5B, EIF6, ELAC2, ELAVL1, ELL, EMC1, EMC2, EMC8, EMD, EMG1, ENO1, ENO3, EPB41, EPB41L2, EPB41L3, EPB41L5, EPRS1, ERAL1, ERCC3, ERH, ERLIN1, ERLIN2, ERO1A, ERP29, ESCO1, ESF1, ESYT1, ETF1, ETFA, ETFB, ETHE1, EWSR1, EXD2, EXOC1, EXOSC1, EXOSC10, EXOSC2, EXOSC3, EXOSC4, EXOSC5, EXOSC6, EXOSC7, EXOSC9, EZH2, F5, FAF2, FAHD2A, FAM120A, FAM133B, FAM162A, FAM20B, FANCD2, FANCI, FAR1, FARP2, FARSA, FARSB, FASN, FASTKD1, FASTKD2, FASTKD4, FASTKD5, FAU, FBL, FBXL19, FCF1, FDPS, FDX1, FDXR, FECH, FEN1, FH, FHL1, FIP1L1, FKBP3, FKBP4, FKBP8, FLG2, FLNA, FLNB, FLOT1, FLOT2, FLYWCH1, FMC1, FMR1, FNDC3A, FOXC1, FOXRED1, FRG1, FSAF1, FSCN1, FTSJ3, FUBP1, FUBP3, FUS, FXR1, FXR2, G3BP1, G3BP2, GADD45GIP1, GALK1, GANAB, GAPDH, GAPDHS, GAR1, GARS1, GART, GATAD2A, GATAD2B, GATB, GCDH, GCN1, GEMIN2, GEMIN5, GFM1, GFM2, GFPT1, GGH, GIGYF2, GIPC1, GK3, GLA, GLDC, GLE1, GLG1, GLIPR2, GLO1, GLRX3, GLS, GLUD1, GLYR1, GMPPA, GMPS, GNAI2, GNAI3, GNAO1, GNAS, GNB2, GNL2, GNL3, GNL3L, GNS, GOLGA2, GOT2, GPALPP1, GPATCH4, GPD1L, GPD2, GPHRB, GPX1, GPX4, GPX8, GRHPR, GRPEL1, GRPEL2, GRSF1, GRWD1, GSK3B, GSPT1, GSR, GSTK1, GSTP1, GTF2B, GTF2F1, GTF2F2, GTF2H3, GTF2H4, GTF2I, GTF3C1, GTF3C2, GTF3C3, GTF3C4, GTF3C5, GTPBP1, GTPBP10, GTPBP4, GTPBP6, GTPBP8, GUF1, GYS1, GYS2, H1-0, H1-10, H1-2, H1-3, H1-5, H1-6, H2AC20, H2AC21, H2AC25, H2AX, H2AZ2, H2BC1, H2BC12L, H2BC21, H3-7, HACD3, HACL1, HADH, HADHA, HADHB, HARS2, HAT1, HAUS6, HAX1, HBS1L, HCFC1, HDAC1, HDAC2, HDGFL2, HDGFL3, HDHD5, HDLBP, HEATR1, HEATR3, HEBP1, HELLS, HEXB, HJURP, HK1, HK2, HLTF, HM13, HMG20A, HMGA1, HMGA2, HMGB1, HMGB2, HMGB3, HMGCL, HMGN1, HMGN2, HMGN3, HMGN4, HMGN5, HMGXB4, HMMR, HMOX2, HNRNPA0, HNRNPA1, HNRNPA2B1, HNRNPA3, HNRNPAB, HNRNPC, HNRNPD, HNRNPDL, HNRNPF, HNRNPH1, HNRNPH2, HNRNPH3, HNRNPK, HNRNPL, HNRNPLL, HNRNPM, HNRNPR, HNRNPU, HNRNPUL1, HNRNPUL2, HOXB9, HP1BP3, HPRT1, HRNR, HS2ST1, HSD17B10, HSD17B11, HSD17B12, HSD17B4, HSD17B8, HSDL1, HSDL2, HSP90AA1, HSP90AB1, HSP90B1, HSPA14, HSPA1B, HSPA4, HSPA4L, HSPA5, HSPA8, HSPA9, HSPD1, HSPE1, HSPH1, HTATSF1, HTRA2, HYOU1, IARS1, IARS2, IBA57, IDH1, IDH2, IDH3A, IDH3B, IDH3G, IGF2BP1, IGF2BP2, IGF2BP3, IK, IKBIP, ILF2, ILF3, ILKAP, IMMT, IMP3, IMP4, IMPDH1, IMPDH2, INCENP, ING5, INTS1, INTS12, INTS3, IPO7, IQGAP1, IRS4, ISCA2, ISG20L2, ISOC1, ISY1, IVD, IWS1, JMJD6, JUN, JUP, KARS1, KAT6A, KAT6B, KAT7, KAT8, KDM1A, KDM1B, KDM2A, KDM2B, KDM4D, KHDRBS1, KHDRBS3, KHSRP, KIF14, KIF18B, KIF20A, KIF20B, KIF22, KIF23, KIF2A, KIF2C, KIF4A, KIF5B, KIFBP, KIFC1, KMT2A, KMT5C, KNOP1, KPNA1, KPNA2, KPNA3, KPNA4, KPNA6, KPNB1, KRAS, KRI1, KRR1, KRT1, KRT10, KRT14, KRT16, KRT17, KRT18, KRT2, KRT23, KRT31, KRT33A, KRT33B, KRT35, KRT36, KRT5, KRT6A, KRT6B, KRT74, KRT75, KRT78, KRT8, KRT82, KRT83, KRT85, KRT9, KTN1, L2HGDH, L3MBTL2, L3MBTL3, LACTB, LAMC1, LANCL1, LAP3, LARP1, LARP4, LARP7, LARS1, LARS2, LAS1L, LBR, LDHA, LDHB, LEMD2, LEMD3, LETM1, LETMD1, LGALS3BP, LIG3, LIMA1, LIMS1, LIN7C, LLGL1, LLPH, LMAN1, LMNA, LMNB1, LMNB2, LNPK, LOC102724023, LONP1, LPCAT1, LRIF1, LRPPRC, LRRC40, LRRC47, LRRC59, LRWD1, LSM12, LSM14A, LSM2, LSM3, LSM8, LUC7L2, LUC7L3, LUZP1, LYAR, LYN, LYRM7, MACROD1, MACROH2A1, MACROH2A2, MAD1L1, MAGED1, MAGED2, MAGOH, MAGT1, MAIP1, MAK16, MANF, MAP1B, MAP2K2, MAP4, MAP4K4, MAPK1, MAPK3, MAPRE1, MARCKSL1, MARK2, MARK3, MARS1, MARS2, MAT2A, MATR3, MAVS, MAZ, MBD1, MBOAT7, MBTD1, MCAT, MCCC1, MCCC2, MCM2, MCM3, MCM3AP, MCM4, MCM5, MCM6, MCM7, MCTS1, MCU, MDC1, MDH1, MDH2, MDN1, ME2, MEAF6, MECP2, MECR, MED1, MEN1, METAP1, METTL15, METTL17, METTL3, METTL8, MFAP1, MFN2, MGA, MGAT2, MGME1, MGST2, MGST3, MIA3, MICU1, MICU2, MIS18A, MIS18BP1, MITD1, MKI67, MLLT1, MLLT3, MNAT1, MOGS, MORF4L2, MOV10, MPG, MPHOSPH10, MPHOSPH8, MPLKIP, MPRIP, MPST, MRE11, MRI1, MRM2, MRM3, MRPL1, MRPL10, MRPL11, MRPL12, MRPL14, MRPL15, MRPL16, MRPL17, MRPL18, MRPL19, MRPL2, MRPL20, MRPL21, MRPL22, MRPL23, MRPL24, MRPL27, MRPL28, MRPL3, MRPL30, MRPL33, MRPL34, MRPL37, MRPL38, MRPL39, MRPL4, MRPL40, MRPL41, MRPL43, MRPL44, MRPL45, MRPL46, MRPL47, MRPL48, MRPL49, MRPL50, MRPL53, MRPL54, MRPL55, MRPL57, MRPL58, MRPL9, MRPS10, MRPS11, MRPS12, MRPS14, MRPS15, MRPS16, MRPS17, MRPS18A, MRPS18B, MRPS2, MRPS21, MRPS22, MRPS23, MRPS24, MRPS25, MRPS26, MRPS27, MRPS28, MRPS30, MRPS31, MRPS34, MRPS35, MRPS5, MRPS7, MRPS9, MRRF, MRS2, MRTO4, MSH2, MSH6, MSL1, MT-ATP6, MT-CO2, MTA1, MTA2, MTA3, MTARC2, MTCH1, MTCH2, MTDH, MTERF4, MTF2, MTFR1, MTFR2, MTHFD1, MTHFD1L, MTHFD2, MTIF2, MTNAP1, MTPAP, MTPN, MTREX, MTRF1, MTX1, MYBBP1A, MYEF2, MYH10, MYH14, MYH9, MYL12B, MYL6, MYO1B, MYO1C, MYO1D, NAA10, NAA15, NACA, NADK2, NAMPT, NANS, NAP1L1, NARS1, NARS2, NASP, NAT10, NAT14, NBN, NCAPD2, NCAPG, NCBP1, NCBP2, NCBP3, NCKAP1, NCLN, NCOA5, NDC1, NDRG1, NDUFA10, NDUFA12, NDUFA13, NDUFA2, NDUFA6, NDUFA7, NDUFA9, NDUFAF3, NDUFAF4, NDUFAF7, NDUFB10, NDUFB4, NDUFB5, NDUFS1, NDUFS2, NDUFS3, NDUFS4, NDUFS5, NDUFS6, NDUFS7, NDUFS8, NDUFV1, NDUFV2, NECAP1, NEMF, NEMP1, NF2, NFIC, NFIX, NFS1, NGDN, NHERF2, NHP2, NIFK, NIP7, NIPBL, NIPSNAP1, NIPSNAP2, NKAP, NKRF, NKTR, NLE1, NLRX1, NME1, NME4, NMT1, NNT, NOA1, NOB1, NOC2L, NOC3L, NOC4L, NOD1, NOL10, NOL11, NOL6, NOL7, NOL8, NOL9, NOLC1, NOM1, NOMO2, NONO, NOP10, NOP14, NOP16, NOP2, NOP53, NOP56, NOP58, NOP9, NPAT, NPEPPS, NPM1, NPM3, NPTN, NR2F2, NRP1, NSA2, NSD2, NSD3, NSF, NSMCE2, NSMCE3, NSUN2, NSUN4, NSUN5, NT5C3A, NT5DC2, NTHL1, NTPCR, NUCKS1, NUCLEOLIN, NUDC, NUDT16L1, NUDT21, NUFIP2, NUMA1, NUMB, NUP107, NUP133, NUP153, NUP155, NUP160, NUP188, NUP205, NUP210, NUP214, NUP35, NUP37, NUP42, NUP43, NUP50, NUP54, NUP58, NUP62, NUP85, NUP88, NUP93, NUP98, NUSAP1, NVL, NXF1, OAT, ODF2, OGFOD3, OIP5, OLA1, OMA1, OPA1, ORC1, ORC2, OTUB1, OTUD4, OXA1L, OXNAD1, OXSR1, P3H1, P4HA1, P4HB, PA2G4, PABPC1, PABPC4, PABPN1, PAF1, PAICS, PAK1IP1, PAK4, PALS1, PALS2, PAM16, PARN, PARP1, PARP2, PARS2, PATL1, PAWR, PBRM1, PBX1, PBX3, PCBP1, PCBP2, PCID2, PCK2, PCMT1, PCNA, PDCD11, PDCD6IP, PDE12, PDF, PDHA1, PDHB, PDHX, PDIA3, PDIA4, PDIA5, PDIA6, PDK1, PDK3, PDS5A, PDS5B, PEBP1, PECR, PELO, PELP1, PES1, PEX11B, PEX16, PFAS, PFKL, PFKM, PFKP, PFN1, PFN2, PGAM1, PGAM5, PGK1, PGRMC1, PGRMC2, PGS1, PHB1, PHB2, PHC1, PHC2, PHC3, PHF14, PHF2, PHF5A, PHF6, PHF8, PHGDH, PHIP, PIAS1, PIGK, PIGT, PIN4, PINX1, PISD, PITRM1, PKM, PKP2, PLCB3, PLCD3, PLEC, PLG, PLK1, PLOD1, PLOD2, PLOD3, PLPP6, PLRG1, PLS3, PML, PMPCA, PMPCB, PNISR, PNKP, PNN, PNO1, PNPLA6, PNPT1, POGLUT1, POGZ, POLB, POLD1, POLD3, POLDIP2, POLDIP3, POLE3, POLG, POLG2, POLR1A, POLR1B, POLR1C, POLR1D, POLR1E, POLR1F, POLR1G, POLR2A, POLR2B, POLR2C, POLR2E, POLR2F, POLR2H, POLR2L, POLRMT, POM121, POM121C, PON2, POP1, POR, POT1, PPA1, PPA2, PPAN, PPAT, PPHLN1, PPIA, PPIB, PPID, PPIF, PPIG, PPIH, PPM1F, PPM1G, PPP1CA, PPP1CB, PPP1CC, PPP1R10, PPP1R12A, PPP2CB, PPP2R1A, PPT1, PRC1, PRDM2, PRDX1, PRDX2, PRDX3, PRDX4, PRDX5, PRDX6, PREB, PRKAG2, PRKAR2A, PRKCSH, PRKDC, PRKRA, PRMT1, PRMT3, PRMT5, PRORP, PRP4K, PRPF19, PRPF3, PRPF31, PRPF38A, PRPF4, PRPF40A, PRPF6, PRPF8, PRPS1, PRRC2A, PRRC2C, PRSS1, PRSS3, PSIP1, PSMA1, PSMA4, PSMA5, PSMA6, PSMA7, PSMB5, PSMC1, PSMC2, PSMC3, PSMC4, PSMC5, PSMC6, PSMD1, PSMD11, PSMD12, PSMD13, PSMD14, PSMD2, PSMD3, PSMD4, PSPC1, PTBP1, PTCD1, PTCD3, PTDSS1, PTDSS2, PTGES2, PTGES3, PTGR3, PTMA, PTPMT1, PTPN1, PTPRF, PTRH2, PUF60, PUM1, PUM3, PURA, PURB, PUS1, PUSL1, PWP1, PWP2, PWWP2A, PXMP2, PYCR1, PYCR2, PYCR3, PYGL, PYM1, QARS1, QPCTL, QTRT2, RAB10, RAB11A, RAB13, RAB14, RAB15, RAB18, RAB1A, RAB1B, RAB21, RAB29, RAB2A, RAB2B, RAB30, RAB35, RAB39A, RAB3C, RAB5A, RAB5C, RAB6B, RAB7A, RAB8A, RAB9A, RABL3, RAC1, RACGAP1, RACK1, RAD18, RAD21, RAD23B, RAD50, RADX, RAE1, RAF1, RAI1, RALA, RALB, RALY, RAN, RANBP1, RANBP2, RANGAP1, RAP1B, RAP2C, RARS1, RARS2, RAVER1, RBBP4, RBBP5, RBBP6, RBBP7, RBFA, RBFOX2, RBM10, RBM12B, RBM14, RBM15, RBM17, RBM19, RBM22, RBM25, RBM26, RBM27, RBM28, RBM3, RBM33, RBM34, RBM39, RBM4, RBM45, RBM6, RBM8A, RBMS1, RBMX, RBMXL1, RBPJ, RCC1, RCC1L, RCC2, RCL1, RCN1, RCN2, RCOR1, RCOR2, RCOR3, RDH11, RDH13, RDH14, RECQL, REEP4, REPIN1, REXO4, RFC1, RFC2, RFC3, RFC4, RFC5, RHEB, RHOA, RHOG, RHOT1, RHOT2, RIF1, RING1, RIOX2, RMDN1, RMDN3, RMP64, RNF169, RNF2, RNH1, RNMT, RNPS1, RO60, RPA1, RPA2, RPA3, RPF1, RPF2, RPL10, RPL10A, RPL11, RPL12, RPL13, RPL13A, RPL14, RPL15, RPL17, RPL18, RPL18A, RPL19, RPL21, RPL22, RPL22L1, RPL23, RPL23A, RPL24, RPL26, RPL26L1, RPL27, RPL27A, RPL28, RPL29, RPL3, RPL30, RPL31, RPL32, RPL34, RPL35, RPL35A, RPL36, RPL36A, RPL36AL, RPL37A, RPL38, RPL4, RPL5, RPL6, RPL7, RPL7A, RPL7L1, RPL8, RPLP0, RPLP2, RPN1, RPN2, RPP30, RPP38, RPP40, RPRD2, RPS10, RPS11, RPS12, RPS13, RPS14, RPS15, RPS15A, RPS16, RPS17, RPS18, RPS19, RPS19BP1, RPS2, RPS20, RPS23, RPS24, RPS25, RPS26, RPS27, RPS27L, RPS28, RPS3, RPS3A, RPS4X, RPS5, RPS6, RPS6KA3, RPS6KB2, RPS7, RPS8, RPS9, RPSA, RPUSD3, RRAS2, RRBP1, RREB1, RRM1, RRM2, RRN3, RRP1, RRP12, RRP15, RRP1B, RRP36, RRP7A, RRP8, RRP9, RRS1, RSAD1, RSBN1, RSF1, RSL1D1, RSL24D1, RTCA, RTCB, RTF1, RTN4, RTRAF, RUVBL1, RUVBL2, RYBP, SACM1L, SAFB, SAFB2, SAGE1, SAMD1, SAMHD1, SAMM50, SAP18, SAR1A, SAR1B, SARNP, SARS1, SARS2, SART1, SART3, SATB2, SBDS, SCAF1, SCAF4, SCAMP3, SCCPDH, SCD, SCML2, SCO2, SCP2, SCPEP1, SCRIB, SDF2, SDHA, SDHB, SEC11A, SEC13, SEC22B, SEC23A, SEC23B, SEC24C, SEC61A1, SEC63, SEH1L, SELENOH, SENP1, SENP3, SEPTIN2, SEPTIN7, SEPTIN8, SERBP1, SERPINC1, SERPINH1, SET, SF1, SF3A1, SF3A2, SF3A3, SF3B1, SF3B2, SF3B3, SF3B4, SF3B5, SF3B6, SFPQ, SFXN1, SFXN4, SGPL1, SH3BGRL3, SH3GL1, SHMT2, SIN3A, SKIC8, SKP1, SLC12A2, SLC16A1, SLC1A5, SLC25A1, SLC25A10, SLC25A11, SLC25A12, SLC25A13, SLC25A14, SLC25A15, SLC25A19, SLC25A20, SLC25A22, SLC25A24, SLC25A3, SLC25A32, SLC25A36, SLC25A4, SLC25A5, SLC25A51, SLC25A6, SLC27A4, SLC2A1, SLC30A7, SLC30A9, SLC39A7, SLC3A2, SLC7A5, SLIRP, SLTM, SLX9, SMARCA1, SMARCA2, SMARCA4, SMARCA5, SMARCB1, SMARCC1, SMARCC2, SMARCD1, SMARCD2, SMARCE1, SMC1A, SMC1B, SMC2, SMC3, SMC4, SMC5, SMC6, SMCHD1, SMNDC1, SMPD4, SMU1, SNAI1, SND1, SNRNP200, SNRNP40, SNRNP70, SNRPA, SNRPA1, SNRPB, SNRPB2, SNRPD1, SNRPD2, SNRPD3, SNRPF, SNTB2, SNU13, SNW1, SNX27, SOD2, SON, SOX4, SP1, SPATS2, SPATS2L, SPCS2, SPCS3, SPEN, SPIN1, SPIRE1, SPNS1, SPOUT1, SPTAN1, SPTBN1, SPTLC1, SPTLC2, SPTY2D1, SQSTM1, SRBD1, SRCAP, SRFBP1, SRP14, SRP19, SRP54, SRP68, SRP72, SRP9, SRPK1, SRPK2, SRPRA, SRPRB, SRRM1, SRRM2, SRRT, SRSF1, SRSF10, SRSF2, SRSF3, SRSF4, SRSF5, SRSF6, SRSF7, SRSF8, SRSF9, SSB, SSBP1, SSBP3, SSR1, SSR3, SSR4, SSRP1, STAG2, STAU1, STAU2, STEEP1, STIP1, STK26, STK4, STMN1, STOM, STOML2, STON2, STRAP, STRBP, STT3A, STT3B, STUB1, STX5, STXBP3, SUB1, SUCLA2, SUCLG1, SUCLG2, SUGP2, SUGT1, SULT1A1, SUMO1, SUMO3, SUN1, SUN2, SUPT16H, SUPT4H1, SUPT5H, SUPT6H, SUPV3L1, SURF6, SUV39H1, SUV39H2, SUZ12, SYF2, SYMPK, SYNCRIP, SYNE2, TACO1, TAF15, TAF1B, TAF1C, TAGLN2, TALDO1, TAMM41, TARDBP, TARS1, TARS2, TASOR, TASOR2, TBC1D10B, TBCB, TBL2, TBL3, TBPL2, TCERG1, TCF20, TCOF1, TCP1, TDRKH, TEAD1, TECR, TEFM, TERF1, TERF2, TERF2IP, TEX10, TEX264, TFAM, TFB1M, TFB2M, TFG, TFRC, THEM6, THOC1, THOC2, THOC3, THOC5, THOC6, THRAP3, THYN1, TIA1, TIAL1, TIMM17B, TIMM21, TIMM23, TIMM29, TIMM44, TIMM50, TIMMDC1, TIPRL, TJP1, TJP2, TKT, TMA16, TMCO1, TMED1, TMED10, TMED2, TMED9, TMEM109, TMEM11, TMEM126A, TMEM126B, TMEM160, TMEM165, TMEM177, TMEM201, TMEM205, TMEM209, TMEM214, TMEM223, TMEM237, TMEM43, TMEM65, TMEM97, TMPO, TMT1A, TMX1, TNPO1, TOE1, TOMM22, TOMM34, TOMM40, TOMM70, TOP1, TOP2A, TOP2B, TOP3A, TOP3B, TOR1AIP1, TOR1AIP2, TP53, TP53BP1, TPI1, TPM3, TPM4, TPP1, TPR, TPX2, TRA2A, TRA2B, TRAM1, TRAP1, TRIM27, TRIM28, TRIP12, TRIP13, TRIR, TRMT10C, TRMT112, TRMT1L, TRMT2B, TRMT5, TRMU, TRRAP, TSFM, TSLIG2, TSLIG3A, TSLIG3B, TSPYL1, TSR1, TST, TTF1, TTF2, TTLL12, TUBA1A, TUBB, TUBB2A, TUBB4A, TUBB6, TUBG1, TUFM, TWNK, TXLNA, TXN, TXNDC17, TXNDC5, U2AF1, U2AF2, U2SURP, UBA1, UBA2, UBA52, UBAC2, UBAP2L, UBE2M, UBR5, UBTF, UBXN1, UFL1, UGDH, UGGT1, UHRF1, UHRF2, UMPS, UNC45A, UNG, UPF1, UPF3B, UQCC2, UQCR10, UQCRC1, UQCRC2, UQCRFS1, UQCRQ, URB1, URB2, USP1, USP10, USP36, USP39, USP7, USP9X, UTP11, UTP14A, UTP15, UTP18, UTP20, UTP23, UTP25, UTP3, UTP4, UTP6, UTRN, VAPA, VAPB, VARS1, VARS2, VAT1, VCP, VDAC1, VDAC2, VDAC3, VEZF1, VIM, VPS35, VPS72, VRK1, VRK3, VWA8, WBP11, WDR1, WDR11, WDR12, WDR18, WDR3, WDR33, WDR36, WDR43, WDR46, WDR5, WDR55, WDR59, WDR6, WDR70, WDR74, WDR75, WDR76, WDR77, WDR82, WDR89, WIZ, WLS, WRNIP1, XAB2, XIAP, XPC, XPO1, XRCC1, XRCC5, XRCC6, XRN2, YARS1, YARS2, YBX1, YEATS4, YES1, YLPM1, YME1L1, YTHDC1, YTHDC2, YTHDF2, YWHAB, YWHAE, YWHAG, YWHAH, YWHAQ, YWHAZ, YY1, ZBTB33, ZC3H11A, ZC3H13, ZC3H14, ZC3H15, ZC3H18, ZC3HAV1, ZC3HC1, ZCCHC10, ZCCHC17, ZCCHC9, ZFR, ZMPSTE24, ZMYM2, ZMYM3, ZMYM4, ZMYND11, ZMYND8, ZNF106, ZNF148, ZNF207, ZNF280C, ZNF281, ZNF292, ZNF326, ZNF346, ZNF362, ZNF384, ZNF512, ZNF512B, ZNF592, ZNF598, ZNF638, ZNF644, ZNF687, ZNF768, ZRANB2
